Source: Rummagene, which extracts columns of genes from supplementary tables. Genes are given as human symbols even where the study used another organism, and not in the table's order.

Genes (34): KRT1, KRT10, KRT12, KRT13, KRT14, KRT15, KRT16, KRT17, KRT18, KRT19, KRT2, KRT20, KRT222, KRT23, KRT24, KRT25, KRT26, KRT27, KRT28, KRT3, KRT31, KRT32, KRT33A, KRT33B, KRT34, KRT35, KRT4, KRT5, KRT6A, KRT6B, KRT6C, KRT7, KRT8, KRT9
Column: 41467_2025_64795_MOESM1_ESM.docx-3-GeneA

Genes (33): DES, GFAP, INA, KRT36, KRT37, KRT38, KRT39, KRT40, KRT71, KRT72, KRT73, KRT74, KRT75, KRT76, KRT77, KRT78, KRT79, KRT80, KRT81, KRT82, KRT83, KRT84, KRT85, LMNA, LMNB1, LMNB2, NEFH, NEFL, NEFM, NES, PRPH, PRPH2, VIM
Column: 41467_2025_64795_MOESM1_ESM.docx-3-GeneA_1

Paper: PMC12592407
